Paper: PMC10618192
Gene lists read by software from the paper's tables and supplementary files (Rummagene). Names were converted to human gene symbols, whatever the organism studied; row order is not kept.

Column: 12276_2023_1095_MOESM2_ESM.xlsx-0mM_lactate-ENSEMBL
Caption: of a microarray dataset (GSE29406) identified various gene sets affected by lactate treatment (Fig. **1**)  Supplemental Table 1
Genes (603): ABCC8 ABLIM2 ACADS ACAN ACE ACKR3 ACOT11 ACSBG1 ACSF3 ACTL8 ACTRT2 ADAM33 ADAM8 ADAMTS14 ADAMTS17 ADAMTS2 ADAP1 ADCY3 ADCY4 ADCY5 ADCYAP1R1 ADD2 ADGRB1 ADRA2B AEBP1 AGAP6 AGPAT4 AGRN AJAP1 AKT2 ALDH1L1 ALG10 ALPK3 ANKRD13B ANKRD24 ANKRD45 ANO1 ANO7 ANO9 AP1B1 APBA2 APBB1 AQP1 AQP7 ARAP1 ARAP3 ARHGAP22 ARHGAP27 ARHGAP40 ARHGEF10L ARHGEF11 ARHGEF16 ARID3C ASB18 ASCL2 ASIC2 ASPSCR1 ASXL1 ATG2A ATP2B3 ATP4A ATP6V1C2 ATP9B AUTS2 AWAT1 B3GAT1 B4GALT2 BDKRB2 BFSP2 BIN1 BMP7 BOC BPIFB1 BRSK2 C10orf105 C10orf90 C11orf21 C17orf67 C19orf47 C1QL2 C1QTNF5 C1QTNF8 C1orf94 C20orf203 CACNA1E CACNA1G CACNA1H CADM1 CALCOCO1 CAMK2B CAMK2N1 CAMTA1 CAPN13 CAPN9 CARS1 CASKIN2 CBLN4 CBX3 CCDC146 CCDC154 CCER2 CCL1 CD300A CD300C CD300E CD300LB CD81 CD82 CDC42BPA CDH23 CDH24 CDH4 CDHR3 CEP131 CEP164 CFAP46 CFAP58 CFAP65 CHAT CHGA CHIT1 CHLSN CHPF CHRDL2 CHRNA4 CHST15 CHST8 CIB4 CILP CLC CLCN7 CLCNKB CLEC16A CLMP CLRN3 COBL COL11A2 COL13A1 COL1A1 COL23A1 COL26A1 CPXM2 CRHR2 CSNK2A3 CSPG4 CST7 CTAG2 CTDP1 CTSD CYP11B2 CYP4B1 DCHS1 DCTN3 DDC DDX11 DHX35 DISP3 DLGAP4 DLX4 DMBT1 DMBX1 DMRTA2 DNAH14 DNAH17 DNAI1 DNMT3A DPCD DPF3 DPYSL4 DRC11L DRD2 DSCAML1 DTX1 DUOX2 DUSP15 DUSP8 DYDC2 DYSF DZIP1L E4F1 ECEL1 ECM1 EEFSEC EFNA4 EIPR1 ELN EMB EN1 EPHA10 EPHB2 EPHB3 ESPNL ETNK2 EVPL EXOC7 FAAH FAHD2A FAIM2 FAM131C FAM20C FAM222A FAM241B FAT3 FBL FBLN2 FBRSL1 FCGBP FGD3 FGF18 FIGNL2 FIMP1 FLNC FLT4 FOLR3 FOXD2 FOXN1 FOXO3 FRMD1 FXYD4 GABRG2 GALNT9 GARS1 GATA2 GDPD5 GHRHR GLI2 GLP1R GLRX3 GMPR GNGT2 GOLGA6A GPAT2 GPC1 GPER1 GPR26 GPRIN2 GREB1 GRID1 GRIK3 GRIN2C GRK2 GRM6 HABP2 HACD2 HAPSTR1 HAUS7 HCN3 HCRTR1 HGS HIC2 HIF1AN HK3 HS6ST1 IFNL1 IFNL2 IFNL3 IFNL4 IFT122 IGF1R IGF2 IGFN1 IGSF21 IKZF1 INPP5A INS IRAG1 ISLR ITGAD ITGB4 ITM2C JAKMIP3 KAZALD1 KAZN KCNAB2 KCNF1 KCNG2 KCNIP1 KCNIP2 KCNK3 KCNK9 KCNQ1 KCNQ2 KCNT1 KCNU1 KCP KCTD15 KDM4B KIAA1755 KIR3DL2 KLF15 KLHL28 KLHL29 KNCN KRT14 KRT17 KRT76 KRT82 KRTAP5-5 KRTAP5-7 LEUTX LGALS13 LGALS14 LGALS7 LGR6 LHPP LILRA2 LINGO1 LLGL2 LMO1 LMTK1 LOXL4 LRFN1 LRP1 LRP2 LRP8 LRRC32 LSP1 LY6D LY6H MAD1L1 MAGEA4 MAGEE1 MAN2A1 MAP3K10 MAP6 MAST4 MED17 MEGF11 MEGF6 MELTF MGMT MLLT1 MMEL1 MMP21 MOB2 MOCS1 MRGPRE MROH2A MROH5 MROH7 MRPL23 MS4A10 MSI2 MUC2 MUC4 MUC5AC MUC5B MUC6 MUCL3 MUTYH MYBPH MYH7B MYL7 MYLK2 MYO15B MYO7A MYT1 NACAD NCKAP5 NEU4 NFASC NFATC1 NFATC4 NKAIN1 NKX2-3 NOC4L NOS2 NPAS4 NPFFR1 NPPB NPTX1 NPVF NR4A1 NRL NRXN2 NSG2 NTRK1 OAF OAT OBSCN OPCML OPN4 OPTC OR4C46 OR51D1 ORMDL3 OSBPL2 OSBPL5 OSBPL7 OTOF OTOG P2RY6 PACSIN1 PAK4 PARD6G PAX2 PAX5 PAX7 PAX8 PCDH1 PCSK6 PDCD11 PDE11A PDE2A PDK2 PEPD PGLYRP3 PHLDB1 PHYKPL PKNOX2 PKP3 PLA2G2C PLA2G2F PLD3 PLEKHB2 PLEKHD1 PLEKHG2 PLEKHG3 PLEKHG4B PLXNA1 PLXNA4 PLXNB3 PML POP4 POTEA PPARD PPCDC PPFIA4 PPIF PPP1R16B PPP2R2D PPP2R3A PRF1 PRG2 PRKAG2 PRR15L PRR20G PRSS41 PTDSS2 PTEN PTGR3 PTPN20 PTPRF PTPRU PWWP2B QSOX1 R3HDML RAB3IL1 RAG2 RAP1GAP RASGEF1C RBFOX3 RBM19 RBMXL2 RECQL5 RET RHCG RIMBP2 ROBO3 RORC RPL21 RPL38 RPP25L RPUSD4 RSPO1 RSPO4 RUFY4 RYR1 S100A8 SALL3 SAMD4B SCN2B SCN4B SDC3 SDSL SEC61A1 SELENOI SEMA5B SEZ6 SFTPA2 SFTPD SGMS1 SH3GL3 SH3PXD2A SHANK2 SHISA8 SIGLEC1 SIRT2 SKI SLC12A5 SLC18A2 SLC25A34 SLC26A9 SLC29A4 SLC35F6 SLC39A4 SLC4A5 SLC5A10 SLC66A2 SLC67A1 SLC6A18 SLC6A7 SLC7A4 SLC9A3 SLCO2B1 SLIT3 SMIM10L2A SMIM23 SMPD1 SMUG1 SNED1 SNX5 SPEG SPIN4 SPINK4 SSX2IP ST14 STARD4 STK32C STK33 SUPT5H SUSD1 SYNDIG1 SYT7 TAC4 TAS1R2 TBC1D16 TBC1D2B TBKBP1 TBX1 TBX21 TCERG1L TENM2 TENM4 TEX51 TFEB TG THY1 TIMM50 TMC6 TMEM119 TMEM132A TMEM132E TMEM214 TMEM52 TMEM72 TMPRSS6 TNFRSF21 TNK2 TNNI1 TNNT2 TNNT3 TNS1 TOLLIP TP73 TPBGL TPCN2 TPO TPP1 TPSG1 TRAPPC9 TRIM29 TRIM66 TRIM68 TSNARE1 TSPAN18 TTC12 TTC34 TTC9B TTYH3 TUB TWIST2 UNC5A UNC5B UNCX URI1 UROC1 UTF1 VANGL2 VAPA VOPP1 VWA5B2 WDR11 WHR1 WNT10A WNT11 WSCD2 XXYLT1 ZACN ZC3H3 ZFAND3 ZFAT ZFYVE26 ZIC3 ZMIZ1 ZNF385A ZNF536 ZNF565 ZNF716 ZNF750 ZNF831 ZXDA ZXDC

Column: 12276_2023_1095_MOESM2_ESM.xlsx-0mM_lactate-SYMBOL
Caption: of a microarray dataset (GSE29406) identified various gene sets affected by lactate treatment (Fig. **1**)  Supplemental Table 1
Genes (604): ABCC8 ABLIM2 ACADS ACAN ACE ACKR3 ACOT11 ACSBG1 ACSF3 ACTL8 ACTRT2 ADAM33 ADAM8 ADAMTS14 ADAMTS17 ADAMTS2 ADAP1 ADCY3 ADCY4 ADCY5 ADCYAP1R1 ADD2 ADGRB1 ADRA2B AEBP1 AGAP6 AGPAT4 AGRN AJAP1 AKT2 ALDH1L1 ALG10 ALPK3 ANKRD13B ANKRD24 ANKRD45 ANO1 ANO7 ANO9 AP1B1 APBA2 APBB1 AQP1 AQP7 ARAP1 ARAP3 ARHGAP22 ARHGAP27 ARHGAP40 ARHGEF10L ARHGEF11 ARHGEF16 ARID3C ASB18 ASCL2 ASIC2 ASPSCR1 ASXL1 ATG2A ATP2B3 ATP4A ATP6V1C2 ATP9B AUTS2 AWAT1 B3GAT1 B4GALT2 BDKRB2 BFSP2 BIN1 BMP7 BOC BPIFB1 BRSK2 C10orf105 C10orf90 C11orf21 C17orf67 C19orf47 C1QL2 C1QTNF5 C1QTNF8 C1orf94 C20orf203 CACNA1E CACNA1G CACNA1H CADM1 CALCOCO1 CAMK2B CAMK2N1 CAMTA1 CAPN13 CAPN9 CARS1 CASKIN2 CBLN4 CBX3 CCDC146 CCDC154 CCER2 CCL1 CD300A CD300C CD300E CD300LB CD81 CD82 CDC42BPA CDH23 CDH24 CDH4 CDHR3 CEP131 CEP164 CFAP46 CFAP58 CFAP65 CHAT CHGA CHIT1 CHLSN CHPF CHRDL2 CHRNA4 CHST15 CHST8 CIB4 CILP CLC CLCN7 CLCNKB CLEC16A CLMP CLRN3 COBL COL11A2 COL13A1 COL1A1 COL23A1 COL26A1 CPXM2 CRHR2 CSNK2A3 CSPG4 CST7 CTAG2 CTDP1 CTSD CYP11B2 CYP4B1 DCHS1 DCTN3 DDC DDX11 DHX35 DISP3 DLGAP4 DLX4 DMBT1 DMBX1 DMRTA2 DNAH14 DNAH17 DNAI1 DNMT3A DPCD DPF3 DPYSL4 DRC11L DRD2 DSCAML1 DTX1 DUOX2 DUSP15 DUSP8 DYDC2 DYSF DZIP1L E4F1 ECEL1 ECM1 EEFSEC EFNA4 EIPR1 ELN EMB EN1 EPHA10 EPHB2 EPHB3 ESPNL ETNK2 EVPL EXOC7 FAAH FAHD2A FAIM2 FAM131C FAM20C FAM222A FAM241B FAT3 FBL FBLN2 FBRSL1 FCGBP FGD3 FGF18 FIGNL2 FIMP1 FLNC FLT4 FOLR3 FOXD2 FOXN1 FOXO3 FRMD1 FXYD4 GABRG2 GALNT9 GATA2 GDPD5 GHRHR GLI2 GLP1R GLRX3 GMPR GNGT2 GOLGA6A GPAT2 GPC1 GPER1 GPR26 GPRIN2 GREB1 GRID1 GRIK3 GRIN2C GRK2 GRM6 HABP2 HACD2 HAPSTR1 HAUS7 HCN3 HCRTR1 HGS HIC2 HIF1AN HK3 HS6ST1 IFNL1 IFNL2 IFNL3 IFNL4 IFT122 IGF1R IGF2 IGFN1 IGSF21 IKZF1 INPP5A INS IRAG1 ISLR ITGAD ITGB4 ITM2C JAKMIP3 KAZALD1 KAZN KCNAB2 KCNF1 KCNG2 KCNIP1 KCNIP2 KCNK3 KCNK9 KCNQ1 KCNQ2 KCNT1 KCNU1 KCP KCTD15 KDM4B KIAA1755 KIR3DL2 KLF15 KLHL28 KLHL29 KNCN KRT14 KRT17 KRT76 KRT82 KRTAP5-5 KRTAP5-7 LEUTX LGALS13 LGALS14 LGALS7 LGR6 LHPP LILRA2 LINGO1 LLGL2 LMO1 LMTK1 LOC728743 LOXL4 LRFN1 LRP1 LRP2 LRP8 LRRC32 LSP1 LY6D LY6H MAD1L1 MAGEA4 MAGEE1 MAN2A1 MAP3K10 MAP6 MAST4 MED17 MEGF11 MEGF6 MELTF MGMT MLLT1 MMEL1 MMP21 MOB2 MOCS1 MRGPRE MROH2A MROH5 MROH7 MRPL23 MS4A10 MSI2 MUC2 MUC4 MUC5AC MUC5B MUC6 MUCL3 MUTYH MYBPH MYH7B MYL7 MYLK2 MYO15B MYO7A MYT1 NACAD NCKAP5 NEU4 NFASC NFATC1 NFATC4 NKAIN1 NKX2-3 NOC4L NOS2 NPAS4 NPFFR1 NPPB NPTX1 NPVF NR4A1 NRL NRXN2 NSG2 NTRK1 OAF OAT OBSCN OPCML OPN4 OPTC OR4C46 OR51D1 ORMDL3 OSBPL2 OSBPL5 OSBPL7 OTOF OTOG P2RY6 PACSIN1 PAK4 PARD6G PAX2 PAX5 PAX7 PAX8 PCDH1 PCSK6 PDCD11 PDE11A PDE2A PDK2 PEPD PGLYRP3 PHLDB1 PHYKPL PKNOX2 PKP3 PLA2G2C PLA2G2F PLD3 PLEKHB2 PLEKHD1 PLEKHG2 PLEKHG3 PLEKHG4B PLXNA1 PLXNA4 PLXNB3 PML POP4 POTEA PPARD PPCDC PPFIA4 PPIF PPP1R16B PPP2R2D PPP2R3A PRF1 PRG2 PRKAG2 PRR15L PRR20G PRSS41 PTDSS2 PTEN PTGR3 PTPN20 PTPRF PTPRU PWWP2B QSOX1 R3HDML RAB3IL1 RAG2 RAP1GAP RASGEF1C RBFOX3 RBM19 RBMXL2 RECQL5 RET RHCG RIMBP2 ROBO3 RORC RPL21 RPL38 RPP25L RPUSD4 RSPO1 RSPO4 RUFY4 RYR1 S100A8 SALL3 SAMD4B SCN2B SCN4B SDC3 SDSL SEC61A1 SELENOI SEMA5B SEZ6 SFTPA2 SFTPD SGMS1 SH3GL3 SH3PXD2A SHANK2 SHISA8 SIGLEC1 SIRT2 SKI SLC12A5 SLC18A2 SLC25A34 SLC26A9 SLC29A4 SLC35F6 SLC39A4 SLC4A5 SLC5A10 SLC66A2 SLC67A1 SLC6A18 SLC6A7 SLC7A4 SLC9A3 SLCO2B1 SLIT3 SMIM10L2A SMIM23 SMPD1 SMUG1 SNED1 SNX5 SPEG SPIN4 SPINK4 SSX2IP ST14 STARD4 STK32C STK33 SUPT5H SUSD1 SYNDIG1 SYT7 TAC4 TAS1R2 TBC1D16 TBC1D2B TBKBP1 TBX1 TBX21 TCERG1L TENM2 TENM4 TEX51 TFEB TG THY1 TIMM50 TMC6 TMEM119 TMEM132A TMEM132E TMEM214 TMEM52 TMEM72 TMPRSS6 TNFRSF21 TNK2 TNNI1 TNNT2 TNNT3 TNS1 TOLLIP TP73 TPBGL TPCN2 TPO TPP1 TPSG1 TRAPPC9 TRIM29 TRIM66 TRIM68 TSNARE1 TSPAN18 TTC12 TTC34 TTC9B TTYH3 TUB TWIST2 UNC5A UNC5B UNCX URI1 UROC1 UTF1 VANGL2 VAPA VOPP1 VWA5B2 WDR11 WHR1 WNT10A WNT11 WSCD2 XXYLT1 ZACN ZC3H3 ZFAND3 ZFAT ZFYVE26 ZIC3 ZMIZ1 ZNF385A ZNF536 ZNF565 ZNF716 ZNF722 ZNF750 ZNF831 ZXDA ZXDC

Column: 12276_2023_1095_MOESM2_ESM.xlsx-10mM_lactate-ENSEMBL
Caption: of a microarray dataset (GSE29406) identified various gene sets affected by lactate treatment (Fig. **1**)  Supplemental Table 1
Genes (1425): A1CF AANAT ABCA2 ABCA3 ABCC3 ABCG5 ABHD4 ABI3BP ABRA ABTB1 ACAA2 ACAD10 ACBD6 ACE ACO1 ACOT2 ACSF2 ACSM1 ACSM6 ACTG1 ACTRT2 ADAM33 ADAM8 ADAMTS2 ADAMTS7 ADAP1 ADCY1 ADCY9 ADGRA1 ADGRB1 ADGRD1 ADGRG7 ADK ADO ADRA2A ADRA2B AFF2 AFF3 AFG1L AGBL3 AGBL4 AGMO AGPS AGRN AGTR1 AGXT AHNAK AJAP1 AK9 AKAP13 AKAP19 AKAP6 AKAP9 AKT2 ALDH4A1 ALG10 ALG10B ALOX5 ALX1 AMD1 AMER3 AMOT AMPD3 ANHX ANK3 ANKAR ANKMY1 ANKRD31 ANKRD33 ANKRD36 ANO3 ANO9 ANXA4 AP2A2 AP3B1 AP4E1 AP5B1 AP5Z1 APC APOC3 APPL2 AQP4 ARAP1 ARC AREG ARF1 ARFGEF2 ARG1 ARHGAP18 ARHGAP22 ARHGAP33 ARHGEF16 ARHGEF17 ARHGEF19 ARHGEF4 ARID1B ARL1 ARL14 ARL16 ARPP21 ASAH2 ASL ASPSCR1 ASXL1 ATAD3B ATG2A ATP2B3 ATP6V1G3 ATP6V1H ATP9B ATRN ATXN7L3B AXIN1 B3GLCT B4GALNT4 BAHCC1 BAIAP2 BAIAP3 BASP1 BAZ2B BCAS3 BCCIP BEX3 BGN BHLHA15 BHLHE40 BICDL1 BID BIN1 BLVRA BMP5 BOP1 BRICD5 BRINP3 BRSK2 BUD13 C10orf90 C11orf21 C11orf58 C11orf87 C12orf42 C19orf47 C1GALT1 C1QTNF1 C1QTNF12 C1QTNF8 C1orf159 C20orf203 C20orf204 C3orf22 C5orf34 C6orf58 CA3 CA8 CABLES1 CABLES2 CABP4 CACNA1D CACNA1H CACNA2D1 CACTIN CAMK2B CAMLG CAMTA1 CAPN1 CAPN12 CAPN15 CAPN5 CARD11 CARD14 CARD18 CARMIL2 CASKIN1 CASKIN2 CASZ1 CATSPERZ CBLN4 CCDC106 CCDC13 CCDC154 CCDC158 CCDC175 CCDC188 CCDC30 CCDC54 CCDC86 CCDC88B CCDC90B CCDC91 CCER2 CCNP CCR6 CCSER1 CCSER2 CD163L1 CD300E CD36 CD80 CD81 CD96 CDC14C CDC42BPG CDH16 CDH23 CDH7 CDHR5 CDIN1 CDK18 CDKAL1 CEBPA CELSR1 CEND1 CENPL CEP131 CEP164 CEP57L1 CEP97 CERS6 CFAP100 CFAP43 CFAP46 CFAP74 CGN CHD1L CHID1 CHLSN CHMP4B CHRD CHRDL2 CHRNA4 CHRNA7 CHRNG CHST12 CHST13 CHST15 CHST2 CHST8 CHSY3 CHTF18 CIB2 CILP CILP2 CLC CLCN7 CLDN10 CLDN15 CLIC4 CLK3 CLMP CLVS2 CNIH2 CNR1 CNTN3 CNTN5 COBL COG2 COL13A1 COL16A1 COL17A1 COL1A1 COL20A1 COL23A1 COL24A1 COL26A1 COL2A1 COL6A3 COL9A2 COL9A3 COLQ COPB1 COPRS COX4I2 COX5A CPB1 CPD CPHXL CPLANE1 CPM CPN2 CPNE6 CPNE8 CPSF4L CRACDL CRB1 CRIM1 CROCC CROCC2 CRTAC1 CRYBG3 CSF3 CSNK1A1 CSNK2A1 CT83 CTDP1 CTNNA3 CTNND2 CTRC CTSD CUL4B CWC27 CWH43 CXorf51A CYB561 CYP26B1 CYP2C9 CYP2W1 CYTH3 DAAM1 DAGLA DAGLB DCDC2C DCHS1 DCK DCP1A DCPS DCXR DDAH1 DDR2 DDX10 DDX4 DDX41 DEF6 DEFB112 DEFB115 DERL1 DGAT1 DGKQ DIO2 DIS3L2 DIXDC1 DLG2 DLGAP4 DLL3 DMKN DMXL2 DNAH14 DNAH5 DNAH7 DNAJB9 DNAJC1 DNAJC5B DNAJC5G DNTTIP2 DOCK3 DOCK7 DOP1B DPF3 DPP10 DPYSL4 DRAM2 DRC8 DRD4 DUS1L DUSP8 DYNC1I1 DYRK1B ECH1 EDA EDIL3 EEA1 EEF2K EFCAB13 EFR3A EGFL7 EHBP1 EID2 EID2B EIPR1 ELAVL4 ELMO1 ELN EMB EMC2 EMD EMILIN1 EML2 ENDOV ENGASE ENPP7 ENTREP2 EPB41 EPHA2 EPHA6 EPHA7 EPHA8 EPN1 EPPK1 EPS8L2 ERCC4 ESPN ESPNL ESRRB ETAA1 ETV3 EVPL EXD1 EXOC4 EXOC6B EXOC7 EXTL1 EYA1 EYS FAAP100 FAAP20 FADS3 FADS6 FAM110B FAM114A2 FAM131C FAM13C FAM163B FAM168A FAM178B FAM186B FAM241B FAM24A FAM3C FAM53A FAR2 FASN FAT3 FBL FBLIM1 FBRSL1 FBXL13 FBXL16 FBXL17 FBXL19 FBXO15 FBXO4 FCGBP FCHSD2 FER1L5 FGD4 FGF12 FGF18 FGF3 FGF8 FGFR3 FGFR4 FGFRL1 FHIT FIG4 FIGN FLNA FLT4 FNDC11 FOSL2 FOXI2 FOXK2 FOXN1 FOXS1 FRMD1 FRMD8 FSCB FSIP2 FSTL4 FTMT FUOM FXYD1 FXYD4 FZD1 GAA GABRA3 GABRB2 GABRD GABRQ GAL3ST2 GALK2 GALNT10 GALNT5 GALNT6 GALNT9 GALNTL6 GALR1 GATA2 GCFC2 GCGR GCLM GDF10 GDPD5 GEMIN2 GET4 GHR GIMAP2 GKN2 GLRX3 GLS2 GLT8D2 GLUD2 GMEB2 GMFG GNMT GOLGB1 GOT2 GP6 GPAA1 GPC1 GPC3 GPER1 GPHN GPHRB GPR101 GPR137 GPR146 GPR153 GPR37L1 GPR55 GPRIN2 GPT GRAMD1A GRB7 GRIA3 GRIA4 GRID1 GRID2 GRID2IP GRIFIN GRIK2 GRIK3 GRIK4 GRIN2A GRIN2B GRK2 GRK6 GRK7 GRM6 GRM8 GSK3B GTF2IRD1 GUCY1A2 GUK1 GXYLT1 GZMB HACE1 HARBI1 HAUS5 HAUS7 HCN1 HDDC2 HELZ2 HERC2 HEXD HGFAC HGS HIKESHI HINT1 HIP1R HIVEP3 HJV HMGCLL1 HMGN3 HNRNPL HORMAD2 HPN HRAS HRH3 HS3ST6 HS6ST1 HSD17B6 HSF2 HSPA12A HSPD1 HTR1E HUS1 HYAL1 HYCC2 IFITM10 IFNL2 IFNL4 IGDCC4 IGF2BP1 IGF2BP3 IGSF11 IGSF8 IGSF9B IHO1 IL10RA IL1RAPL2 IL20RB IL32 IL37 IMPG1 INPP5A INS INS-IGF2 INTS1 INTS11 INTS4 INTS7 INVS IPO11 IPO8 IQANK1 IQCB1 IQCE IQCJ-SCHIP1 IQCM IRAK1BP1 IRF7 IRX4 ITGA10 ITGA3 ITGAL ITGAM ITGB3BP ITGB4 ITGBL1 ITIH6 ITPR2 IZUMO1R JAKMIP3 KAZN KCNAB1 KCNC2 KCNG2 KCNH2 KCNH6 KCNH8 KCNK1 KCNK13 KCNMB2 KCNN2 KCNQ1 KCNQ2 KCNS3 KCNV1 KCTD15 KCTD16 KDM3A KDM7A KIAA0408 KIF17 KIF1A KIF4B KIRREL3 KLF15 KLHL17 KLHL21 KLHL35 KMT2D KMT5C KNCN KNDC1 KRT16 KYAT1 L1CAM LAMA2 LARGE2 LAT LCE1A LCK LDAH LEKR1 LFNG LGALS13 LGALS14 LGALS16 LGALS3BP LGSN LHFPL3 LHPP LIFR LILRA6 LILRB2 LILRB3 LIMS2 LIPC LLGL2 LMAN2 LMF1 LMNTD1 LMNTD2 LMO1 LMO7 LMTK1 LMX1A LNPK LOX LPIN3 LRFN1 LRFN5 LRIG3 LRP2 LRP3 LRP5 LRPPRC LRRC14B LRRC32 LRRC4C LRRC69 LRWD1 LSP1 LTBP2 LTBP3 LY6D LY6E LYPD6 LYVE1 LZIC MAD1L1 MADD MAFA MAGI3 MAN2A1 MAP3K10 MAP4K1 MAPK11 MAPK8IP1 MB21D2 MBD5 MBOAT2 MECOM MED29 MED30 MEF2D MEGF6 MEI4 MELTF METRNL METTL15 METTL25 MGLL MGRN1 MIA2 MIB2 MICALL2 MICU1 MINDY3 MIPOL1 MMAA MME MMEL1 MMP1 MMP21 MMP23B MNAT1 MOB2 MOCS2 MORC3 MPHOSPH6 MPPED2 MPV17L2 MRGPRE MRGPRG MROH1 MROH5 MROH8 MRPL23 MRPL36 MRPS30 MRTFB MSLN MTBP MTCL1 MTDH MTHFS MTMR14 MTO1 MTOR MTRES1 MUC2 MUC4 MUC5AC MUC5B MUC6 MVB12B MYL10 MYO15B MYO1G MYO7A MYO7B MYT1 NAALADL1 NAALADL2 NACA2 NACAD NALCN NAV3 NCAM1 NCCRP1 NCKAP5 NCOR2 NDUFB2 NEB NECTIN1 NEDD4 NEDD9 NENF NEO1 NEURL1 NEUROD1 NF1 NFATC1 NFKB2 NGEF NHERF1 NKAIN2 NKD2 NKX6-2 NLRC3 NLRP1 NMBR NME7 NMNAT1 NMNAT3 NNT NODAL NOS2 NOVA1 NOX4 NPAP1 NPBWR2 NPHP1 NPHP4 NPLOC4 NPR3 NPSR1 NPTX1 NR5A2 NRCAM NRG3 NRSN1 NRXN1 NRXN2 NSMCE2 NT5M NTHL1 NUB1 NUDT16L1 NUF2 NUPR2 NXPE4 NYAP1 OAT OBSCN ODF2L OGDHL OMP OPHN1 OPLAH OPN4 OR10S1 OR13A1 OR2AG2 OR2V1 OR2Y1 OR4C13 OR4C46 OR4D9 OR52M1 OR5K3 OR5P2 OR9K2 OSBPL5 OSBPL7 OSBPL9 OTOL1 OTOS P2RX4 P2RX7 P2RY1 P4HA1 P4HB PAAF1 PACS1 PACSIN1 PAK3 PAK4 PALD1 PALS2 PAPLN PARD3 PARD3B PARD6G PATE4 PAWR PAX2 PAX5 PC PCDH1 PCDH15 PCNX1 PCNX3 PCSK6 PDCD1 PDCD6IP PDE1C PDE2A PDE4B PDE7B PDE9A PDGFA PDHX PDIA2 PDXDC1 PDZD8 PEMT PEPD PEX7 PGGHG PGR PHIP PHKB PHLDA1 PHYHIPL PICALM PIDD1 PIEZO1 PIK3CB PITPNM1 PKP2 PKP3 PLAGL1 PLB1 PLCH2 PLD5 PLEKHF1 PLEKHG2 PLEKHG5 PLEKHM2 PLXNA1 PLXNA3 PLXNB3 PLXND1 PNMA8B POC1B PODXL POLK POLQ POLRMT PON3 POPDC3 POR POT1 POTEA POU1F1 POU2F3 POU3F4 PPA1 PPARD PPIA PPP1CA PPP1R12A PPP1R12C PPP1R27 PPP1R3A PPP1R3C PRCD PRCP PRDM13 PRDM16 PRDM5 PRELID2 PRELP PREX1 PRIM2 PRKAA2 PRKAR1B PRKG1 PROKR1 PROM2 PROS1 PRR32 PRRX2 PRSS27 PSD PSMA1 PSMD9 PSMF1 PTCD1 PTCHD4 PTDSS2 PTH2R PTK6 PTP4A3 PTPN4 PTPRH PTPRQ PTPRU PUF60 PVALEF PVRIG PWWP2B PXDN PXN PYCR3 QRICH2 QTGAL R3HCC1L RAB11FIP2 RAB11FIP4 RAB23 RAB32 RAB37 RAB38 RAB40C RABGGTB RABL2A RAD21L1 RAD51B RADIL RAET1G RAG1 RAI14 RALBP1 RALYL RAP2B RASAL2 RASGEF1A RASGEF1C RASSF7 RASSF8 RBBP8 RBBP8NL RBFOX1 RBFOX3 RBMXL2 RCC1L REDIC1 REEP3 RELT RET RFNG RFPL4B RFTN2 RFX8 RGS2 RHBDD1 RHBDF1 RHBDF2 RHBDL1 RHPN1 RIC3 RIMS1 RIN1 RMND5B RNF150 RNF223 RNH1 ROBO3 ROCK1 ROPN1B RORC ROS1 RPA3 RPAP3 RPL6 RPS16 RPS24 RPS29 RPTOR RSRC1 RTP5 RUSC2 RYK RYR1 SACK1B SAMD14 SAMD4B SAMHD1 SAP25 SARS2 SART1 SATL1 SBF2 SBK1 SCAI SCARF2 SCART1 SCFD1 SCFD2 SCGB2B2 SCGB3A1 SCN10A SCN2B SCN7A SCN8A SCNN1D SCRIB SCRN2 SCYL1 SDHAF3 SDK1 SDK2 SDR9C7 SEC63 SEL1L SELENOV SEM1 SEMA3D SEMA5B SEMA6D SENP6 SEPTIN12 SEPTIN14 SEPTIN9 SERPINH1 SETD1A SEZ6 SFRP5 SFXN4 SGCD SGSH SH3BGRL2 SH3BP4 SH3GL3 SHANK2 SHC3 SHISA4 SHISA7 SHLD2 SHROOM3 SHROOM4 SIDT2 SIGLEC1 SIRT2 SKAP2 SKI SKIL SLC12A7 SLC13A5 SLC15A1 SLC16A7 SLC17A9 SLC1A3 SLC22A12 SLC22A23 SLC22A7 SLC22A8 SLC23A2 SLC24A3 SLC25A10 SLC25A20 SLC25A22 SLC25A33 SLC25A36 SLC25A45 SLC26A11 SLC26A7 SLC29A4 SLC2A5 SLC33A2 SLC34A1 SLC35B4 SLC35F1 SLC35F4 SLC35G3 SLC37A2 SLC38A4 SLC4A3 SLC67A1 SLC9A1 SLC9A3 SLC9A9 SLCO2B1 SLCO4C1 SLCO5A1 SLFN12L SLITRK1 SMAP1 SMAP2 SMCO4 SMIM1 SMIM22 SMIM30 SMYD3 SNAPIN SNED1 SNTG1 SNX13 SNX16 SNX29 SNX4 SNX8 SNX9 SOBP SORCS2 SORCS3 SOX14 SOX30 SOX8 SPACA3 SPANXN4 SPATA31F1 SPATA31G1 SPATS2L SPDEF SPEF1 SPEG SPEGNB SPIDR SPIN4 SPINT1 SPOCK1 SPON1 SPOPL SPTBN2 SPTBN5 SRGAP1 SRGAP2B SRPK2 SRPK3 ST6GALNAC2 ST6GALNAC3 ST8SIA4 STAG1 STAU2 STIM1 STK3 STK32C STK33 STMND1 SUDS3 SUPT3H SUPT5H SV2C SYT2 SYT7 SYT8 TACC2 TAFA2 TANC2 TAS2R16 TBC1D24 TBC1D2B TBC1D5 TBCD TBKBP1 TBPL2 TBX15 TCEA2 TCERG1L TCIRG1 TEAD2 TECPR1 TECRL TENT5A TEPSIN TERT TEX13A TFAM TFAP2D TFDP3 TGFB2 TGM3 TH THEMIS TIAL1 TIE1 TIMM23B TIMM50 TIMP2 TLK2 TMC6 TMCO1 TMEM108 TMEM117 TMEM123 TMEM176A TMEM176B TMEM18 TMEM184A TMEM202 TMEM204 TMEM222 TMEM225 TMEM235 TMEM239 TMEM242 TMEM247 TMEM266 TMEM41B TMEM45B TMEM63C TMEM82 TMEM86B TMTC1 TMTC2 TNFRSF18 TNFRSF21 TNFRSF25 TNFRSF8 TNFSF11 TNK2 TNNC2 TNNI2 TNNI3K TNNT2 TNNT3 TNS2 TNS3 TNS4 TOLLIP TOP1 TOP1MT TOP2A TP53I3 TP73 TPCN2 TPRG1 TRAF3IP2 TRAF7 TRAPPC9 TREX2 TRH TRIB3 TRIM24 TRIM36 TRIM48 TRIM5 TRMT10B TRMT61A TRPC5 TRPC6 TRPM5 TRPS1 TSC2 TSKU TSNARE1 TSPAN32 TSPAN4 TSSC4 TTC34 TTC7B TTC9B TTLL10 TTLL8 TTYH2 TUB TUBGCP2 UBALD1 UBE2J1 UBE2J2 UBE2V2 UBE3D UBLCP1 UBXN7 ULK1 UNC13B UNC13D UNC5A UNCX UNKL UPP2 UPRT URI1 USP54 UTF1 UTP18 UTRN UTS2R UVRAG VEPH1 VGLL2 VMA22 VPS13B VPS35L VSIR VWC2 VWCE WDPCP WDR27 WDR44 WDR70 WDR90 WDR97 WFIKKN2 WIF1 WNT11 XAGE3 XIRP2 XKR9 XYLT1 YKT6 ZBTB10 ZBTB48 ZC3H12B ZC3H3 ZCCHC7 ZDHHC11 ZDHHC11B ZDHHC16 ZEB1 ZFAND4 ZFP36 ZFTRAF1 ZFYVE26 ZG16 ZMIZ1 ZMYM1 ZNF205 ZNF280D ZNF32 ZNF326 ZNF343 ZNF365 ZNF407 ZNF420 ZNF446 ZNF469 ZNF497 ZNF519 ZNF536 ZNF560 ZNF567 ZNF621 ZNF665 ZNF671 ZNF676 ZNF684 ZNF687 ZNF700 ZNF707 ZNF710 ZNF716 ZNF750 ZNF780A ZNF780B ZNF875 ZNG1B ZP1 ZRANB3 ZSWIM4 ZXDA

Column: 12276_2023_1095_MOESM2_ESM.xlsx-10mM_lactate-SYMBOL
Caption: of a microarray dataset (GSE29406) identified various gene sets affected by lactate treatment (Fig. **1**)  Supplemental Table 1
Genes (1426): A1CF AANAT ABCA2 ABCA3 ABCC3 ABCG5 ABHD4 ABI3BP ABRA ABTB1 ACAA2 ACAD10 ACE ACO1 ACOT2 ACSF2 ACSM1 ACSM6 ACTG1 ACTRT2 ADAM33 ADAM8 ADAMTS2 ADAMTS7 ADAP1 ADCY1 ADCY9 ADGRA1 ADGRB1 ADGRD1 ADGRG7 ADK ADO ADRA2A ADRA2B AFF2 AFF3 AFG1L AGBL3 AGBL4 AGMO AGPS AGRN AGTR1 AGXT AHNAK AJAP1 AK9 AKAP13 AKAP19 AKAP6 AKAP9 AKT2 ALDH4A1 ALG10 ALG10B ALOX5 ALX1 AMD1 AMER3 AMOT AMPD3 ANHX ANK3 ANKAR ANKMY1 ANKRD31 ANKRD33 ANKRD36 ANO3 ANO9 ANXA4 AP2A2 AP3B1 AP4E1 AP5B1 AP5Z1 APC APOC3 APPL2 AQP4 ARAP1 ARC AREG ARF1 ARFGEF2 ARG1 ARHGAP18 ARHGAP22 ARHGAP33 ARHGEF16 ARHGEF17 ARHGEF19 ARHGEF4 ARID1B ARL1 ARL14 ARL16 ARPP21 ASAH2 ASL ASPSCR1 ASXL1 ATAD3B ATG2A ATP2B3 ATP6V1G3 ATP6V1H ATP9B ATRN ATXN7L3B AXIN1 B3GLCT B4GALNT4 BAHCC1 BAIAP2 BAIAP3 BASP1 BAZ2B BCAS3 BCCIP BEX3 BGN BHLHA15 BHLHE40 BICDL1 BID BIN1 BLVRA BMP5 BOP1 BRICD5 BRINP3 BRSK2 BUD13 C10orf90 C11orf21 C11orf58 C11orf87 C12orf42 C19orf47 C1GALT1 C1QTNF1 C1QTNF12 C1QTNF8 C1orf159 C20orf203 C20orf204 C3orf22 C5orf34 C6orf58 CA3 CA8 CABLES1 CABLES2 CABP4 CACNA1D CACNA1H CACNA2D1 CACTIN CAMK2B CAMLG CAMTA1 CAPN1 CAPN12 CAPN15 CAPN5 CARD11 CARD14 CARD18 CARMIL2 CASKIN1 CASKIN2 CASZ1 CATSPERZ CBLN4 CCDC106 CCDC13 CCDC154 CCDC158 CCDC175 CCDC188 CCDC30 CCDC54 CCDC86 CCDC88B CCDC90B CCDC91 CCER2 CCNP CCR6 CCSER1 CCSER2 CD163L1 CD300E CD36 CD80 CD81 CD96 CDC14C CDC42BPG CDH16 CDH23 CDH7 CDHR5 CDIN1 CDK18 CDKAL1 CEBPA CELSR1 CEND1 CENPL CEP131 CEP164 CEP57L1 CEP97 CERS6 CFAP100 CFAP43 CFAP46 CFAP74 CGN CHD1L CHID1 CHLSN CHMP4B CHRD CHRDL2 CHRNA4 CHRNA7 CHRNG CHST12 CHST13 CHST15 CHST2 CHST8 CHSY3 CHTF18 CIB2 CILP CILP2 CLC CLCN7 CLDN10 CLDN15 CLIC4 CLK3 CLMP CLVS2 CNIH2 CNR1 CNTN3 CNTN5 COBL COG2 COL13A1 COL16A1 COL17A1 COL1A1 COL20A1 COL23A1 COL24A1 COL26A1 COL2A1 COL6A3 COL9A2 COL9A3 COLQ COPB1 COPRS COX4I2 COX5A CPB1 CPD CPHXL CPLANE1 CPM CPN2 CPNE6 CPNE8 CPSF4L CRACDL CRB1 CRIM1 CROCC CROCC2 CRTAC1 CRYBG3 CSF3 CSNK1A1 CSNK2A1 CT83 CTDP1 CTNNA3 CTNND2 CTRC CTSD CUL4B CWC27 CWH43 CXorf51A CYB561 CYP26B1 CYP2C9 CYP2W1 CYTH3 DAAM1 DAGLA DAGLB DCDC2C DCHS1 DCK DCP1A DCPS DCXR DDAH1 DDR2 DDX10 DDX4 DDX41 DEF6 DEFB112 DEFB115 DERL1 DGAT1 DGKQ DIO2 DIS3L2 DIXDC1 DLG2 DLGAP4 DLL3 DMKN DMXL2 DNAH14 DNAH5 DNAH7 DNAJB9 DNAJC1 DNAJC5B DNAJC5G DNTTIP2 DOCK3 DOCK7 DOP1B DPF3 DPP10 DPYSL4 DRAM2 DRC8 DRD4 DUS1L DUSP8 DYNC1I1 DYRK1B ECH1 EDA EDIL3 EEA1 EEF2K EFCAB13 EFR3A EGFL7 EHBP1 EID2 EID2B EIPR1 ELAVL4 ELMO1 ELN EMB EMC2 EMD EMILIN1 EML2 ENDOV ENGASE ENPP7 ENTREP2 EPB41 EPHA2 EPHA6 EPHA7 EPHA8 EPN1 EPPK1 EPS8L2 ERCC4 ESPN ESPNL ESRRB ETAA1 ETV3 EVPL EXD1 EXOC4 EXOC6B EXOC7 EXTL1 EYA1 EYS FAAP100 FAAP20 FADS3 FADS6 FAM110B FAM114A2 FAM131C FAM13C FAM163B FAM168A FAM178B FAM186B FAM241B FAM24A FAM3C FAM53A FAR2 FASN FAT3 FBL FBLIM1 FBRSL1 FBXL13 FBXL16 FBXL17 FBXL19 FBXO15 FBXO4 FCGBP FCHSD2 FER1L5 FGD4 FGF12 FGF18 FGF3 FGF8 FGFR3 FGFR4 FGFRL1 FHIT FIG4 FIGN FLNA FLT4 FNDC11 FOSL2 FOXI2 FOXK2 FOXN1 FOXS1 FRMD1 FRMD8 FSCB FSIP2 FSTL4 FTMT FUOM FXYD1 FXYD4 FZD1 GAA GABRA3 GABRB2 GABRD GABRQ GAL3ST2 GALK2 GALNT10 GALNT5 GALNT6 GALNT9 GALNTL6 GALR1 GATA2 GCFC2 GCGR GCLM GDF10 GDPD5 GEMIN2 GET4 GHR GIMAP2 GKN2 GLRX3 GLS2 GLT8D2 GLUD2 GMEB2 GMFG GNMT GOLGB1 GOT2 GP6 GPAA1 GPC1 GPC3 GPER1 GPHN GPHRB GPR101 GPR137 GPR146 GPR153 GPR37L1 GPR55 GPRIN2 GPT GRAMD1A GRB7 GREP1 GRIA3 GRIA4 GRID1 GRID2 GRID2IP GRIFIN GRIK2 GRIK3 GRIK4 GRIN2A GRIN2B GRK2 GRK6 GRK7 GRM6 GRM8 GSK3B GTF2IRD1 GUCY1A2 GUK1 GXYLT1 GZMB HACE1 HARBI1 HAUS5 HAUS7 HCN1 HDDC2 HELZ2 HERC2 HEXD HGFAC HGS HIKESHI HINT1 HIP1R HIVEP3 HJV HMGCLL1 HMGN3 HNRNPL HORMAD2 HPN HRAS HRH3 HS3ST6 HS6ST1 HSD17B6 HSF2 HSPA12A HSPD1 HTR1E HUS1 HYAL1 HYCC2 IFITM10 IFNL2 IFNL4 IGDCC4 IGF2BP1 IGF2BP3 IGSF11 IGSF8 IGSF9B IHO1 IL10RA IL1RAPL2 IL20RB IL32 IL37 IMPG1 INPP5A INS INS-IGF2 INTS1 INTS11 INTS4 INTS7 INVS IPO11 IPO8 IQANK1 IQCB1 IQCE IQCJ-SCHIP1 IQCM IRAK1BP1 IRF7 IRX4 ITGA10 ITGA3 ITGAL ITGAM ITGB3BP ITGB4 ITGBL1 ITIH6 ITPR2 IZUMO1R JAKMIP3 KAZN KCNAB1 KCNC2 KCNG2 KCNH2 KCNH6 KCNH8 KCNK1 KCNK13 KCNMB2 KCNN2 KCNQ1 KCNQ2 KCNS3 KCNV1 KCTD15 KCTD16 KDM3A KDM7A KIAA0408 KIF17 KIF1A KIF4B KIRREL3 KLF15 KLHL17 KLHL21 KLHL35 KMT2D KMT5C KNCN KNDC1 KRT16 KYAT1 L1CAM LAMA2 LARGE2 LAT LCE1A LCK LDAH LEKR1 LFNG LGALS13 LGALS14 LGALS16 LGALS3BP LGSN LHFPL3 LHPP LIFR LILRA6 LILRB2 LILRB3 LIMS2 LIPC LLGL2 LMAN2 LMF1 LMNTD1 LMNTD2 LMO1 LMO7 LMTK1 LMX1A LNPK LOX LPIN3 LRFN1 LRFN5 LRIG3 LRP2 LRP3 LRP5 LRPPRC LRRC14B LRRC32 LRRC4C LRRC69 LRWD1 LSP1 LTBP2 LTBP3 LY6D LY6E LYPD6 LYVE1 LZIC MAD1L1 MADD MAFA MAGI3 MAN2A1 MAP3K10 MAP4K1 MAPK11 MAPK8IP1 MB21D2 MBD5 MBOAT2 MECOM MED29 MED30 MEF2D MEGF6 MEI4 MELTF METRNL METTL15 METTL25 MGLL MGRN1 MIA2 MIB2 MICALL2 MICU1 MINDY3 MIPOL1 MMAA MME MMEL1 MMP1 MMP21 MMP23B MNAT1 MOB2 MOCS2 MORC3 MPHOSPH6 MPPED2 MPV17L2 MRGPRE MRGPRG MROH1 MROH5 MROH8 MRPL23 MRPL36 MRPS30 MRTFB MSLN MTBP MTCL1 MTDH MTHFS MTMR14 MTO1 MTOR MTRES1 MUC2 MUC4 MUC5AC MUC5B MUC6 MVB12B MYL10 MYO15B MYO1G MYO7A MYO7B MYT1 NAALADL1 NAALADL2 NACA2 NACAD NALCN NAV3 NBL1 NCAM1 NCCRP1 NCKAP5 NCOR2 NDUFB2 NEB NECTIN1 NEDD4 NEDD9 NENF NEO1 NEURL1 NEUROD1 NF1 NFATC1 NFKB2 NGEF NHERF1 NKAIN2 NKAIN3 NKD2 NKX6-2 NLRC3 NLRP1 NMBR NME7 NMNAT1 NMNAT3 NNT NODAL NOS2 NOVA1 NOX4 NPAP1 NPBWR2 NPHP1 NPHP4 NPLOC4 NPR3 NPSR1 NPTX1 NR5A2 NRCAM NRG3 NRSN1 NRXN1 NRXN2 NSMCE2 NT5M NTHL1 NUB1 NUDT16L1 NUF2 NUPR2 NXPE4 NYAP1 OAT OBSCN ODF2L OGDHL OMP OPHN1 OPLAH OPN4 OR10S1 OR13A1 OR2AG2 OR2V1 OR2Y1 OR4C13 OR4C46 OR4D9 OR52M1 OR5K3 OR5P2 OR9K2 OSBPL5 OSBPL7 OSBPL9 OTOL1 OTOS P2RX4 P2RX7 P2RY1 P4HA1 P4HB PAAF1 PACS1 PACSIN1 PAK3 PAK4 PALD1 PAPLN PARD3 PARD3B PARD6G PATE4 PAWR PAX2 PAX5 PC PCDH1 PCDH15 PCNX1 PCNX3 PCSK6 PDCD1 PDCD6IP PDE1C PDE2A PDE4B PDE7B PDE9A PDGFA PDHX PDIA2 PDXDC1 PDZD8 PEMT PEPD PEX7 PGGHG PGR PHIP PHKB PHLDA1 PHYHIPL PICALM PIDD1 PIEZO1 PIK3CB PITPNM1 PKP2 PKP3 PLAGL1 PLB1 PLCH2 PLD5 PLEKHF1 PLEKHG2 PLEKHG5 PLEKHM2 PLXNA1 PLXNA3 PLXNB3 PLXND1 PNMA8B POC1B PODXL POLK POLQ POLRMT PON3 POPDC3 POR POT1 POTEA POU1F1 POU2F3 POU3F4 PPA1 PPARD PPIA PPP1CA PPP1R12A PPP1R12C PPP1R27 PPP1R3A PPP1R3C PRCD PRCP PRDM13 PRDM16 PRDM5 PRELID2 PRELP PREX1 PRIM2 PRKAA2 PRKAR1B PRKG1 PROKR1 PROM2 PROS1 PRR32 PRRX2 PRSS27 PSD PSMA1 PSMD9 PSMF1 PTCD1 PTCHD4 PTDSS2 PTH2R PTK6 PTP4A3 PTPN4 PTPRH PTPRQ PTPRU PUF60 PVALEF PVRIG PWWP2B PXDN PXN PYCR3 QRICH2 QTGAL R3HCC1L RAB11FIP2 RAB11FIP4 RAB23 RAB32 RAB37 RAB38 RAB40C RABGGTB RABL2A RAD21L1 RAD51B RADIL RAET1G RAG1 RAI14 RALBP1 RALYL RAP2B RASAL2 RASGEF1A RASGEF1C RASSF7 RASSF8 RBBP8 RBBP8NL RBFOX1 RBFOX3 RBMXL2 RCC1L REDIC1 REEP3 RELT RET RFNG RFPL4B RFTN2 RFX8 RGS2 RHBDD1 RHBDF1 RHBDF2 RHBDL1 RHPN1 RIC3 RIMS1 RIN1 RMND5B RNF150 RNF223 RNH1 ROBO3 ROCK1 ROPN1B RORC ROS1 RPA3 RPAP3 RPL6 RPS16 RPS24 RPS29 RPTOR RSRC1 RTP5 RUSC2 RYK RYR1 SACK1B SAMD14 SAMD4B SAMHD1 SAP25 SARS2 SART1 SATL1 SBF2 SBK1 SCAI SCARF2 SCART1 SCFD1 SCFD2 SCGB2B2 SCGB3A1 SCN10A SCN2B SCN7A SCN8A SCNN1D SCRIB SCRN2 SCYL1 SDHAF3 SDK1 SDK2 SDR9C7 SEC63 SEL1L SELENOV SEM1 SEMA3D SEMA5B SEMA6D SENP6 SEPTIN12 SEPTIN14 SEPTIN9 SERPINH1 SETD1A SEZ6 SFRP5 SFXN4 SGCD SGSH SH3BGRL2 SH3BP4 SH3GL3 SHANK2 SHC3 SHISA4 SHISA7 SHLD2 SHROOM3 SHROOM4 SIDT2 SIGLEC1 SIRT2 SKAP2 SKI SKIL SLC12A7 SLC13A5 SLC15A1 SLC16A7 SLC17A9 SLC1A3 SLC22A12 SLC22A23 SLC22A7 SLC22A8 SLC23A2 SLC24A3 SLC25A10 SLC25A20 SLC25A22 SLC25A33 SLC25A36 SLC25A45 SLC26A11 SLC26A7 SLC29A4 SLC2A5 SLC33A2 SLC34A1 SLC35B4 SLC35F1 SLC35F4 SLC35G3 SLC37A2 SLC38A4 SLC4A3 SLC67A1 SLC9A1 SLC9A3 SLC9A9 SLCO2B1 SLCO4C1 SLCO5A1 SLFN12L SLITRK1 SMAP1 SMAP2 SMCO4 SMIM1 SMIM22 SMIM30 SMYD3 SNAPIN SNED1 SNTG1 SNX13 SNX16 SNX29 SNX4 SNX8 SNX9 SOBP SORCS2 SORCS3 SOX14 SOX30 SOX8 SPACA3 SPANXN4 SPATA31F1 SPATA31G1 SPATS2L SPDEF SPEF1 SPEG SPEGNB SPIDR SPIN4 SPINT1 SPOCK1 SPON1 SPOPL SPTBN2 SPTBN5 SRGAP1 SRGAP2B SRPK2 SRPK3 ST6GALNAC2 ST6GALNAC3 ST8SIA4 STAG1 STAU2 STIM1 STK3 STK32C STK33 STMND1 SUDS3 SUPT3H SUPT5H SV2C SYT2 SYT7 SYT8 TACC2 TAFA2 TANC2 TAS2R16 TBC1D24 TBC1D2B TBC1D5 TBCD TBKBP1 TBPL2 TBX15 TCEA2 TCERG1L TCIRG1 TEAD2 TECPR1 TECRL TENT5A TEPSIN TERT TEX13A TFAM TFAP2D TFDP3 TGFB2 TGM3 TH THEMIS TIAL1 TIE1 TIMM23B TIMM50 TIMP2 TLK2 TMC6 TMCO1 TMEM108 TMEM117 TMEM123 TMEM176A TMEM176B TMEM18 TMEM184A TMEM202 TMEM204 TMEM222 TMEM225 TMEM235 TMEM239 TMEM242 TMEM247 TMEM266 TMEM41B TMEM45B TMEM63C TMEM82 TMEM86B TMTC1 TMTC2 TNFRSF18 TNFRSF21 TNFRSF25 TNFRSF8 TNFSF11 TNK2 TNNC2 TNNI2 TNNI3K TNNT2 TNNT3 TNS2 TNS3 TNS4 TOLLIP TOP1 TOP1MT TOP2A TP53I3 TP73 TPCN2 TPRG1 TRAF3IP2 TRAF7 TRAPPC9 TREX2 TRH TRIB3 TRIM24 TRIM36 TRIM48 TRIM5 TRMT10B TRMT61A TRPC5 TRPC6 TRPM5 TRPS1 TSC2 TSKU TSNARE1 TSPAN32 TSPAN4 TSSC4 TTC34 TTC7B TTC9B TTLL10 TTLL8 TTYH2 TUB TUBGCP2 UBALD1 UBE2J1 UBE2J2 UBE2V2 UBE3D UBLCP1 UBXN7 ULK1 UNC13B UNC13D UNC5A UNCX UNKL UPP2 UPRT URI1 USP54 UTF1 UTP18 UTRN UTS2R UVRAG VEPH1 VGLL2 VMA22 VPS13B VPS35L VSIR VWC2 VWCE WDPCP WDR27 WDR44 WDR70 WDR90 WDR97 WFIKKN2 WIF1 WNT11 XAGE3 XIRP2 XKR9 XYLT1 YKT6 ZBTB10 ZBTB48 ZC3H12B ZC3H3 ZCCHC7 ZDHHC11 ZDHHC11B ZDHHC16 ZEB1 ZFAND4 ZFP36 ZFTRAF1 ZFYVE26 ZG16 ZMIZ1 ZMYM1 ZNF205 ZNF280D ZNF32 ZNF326 ZNF343 ZNF365 ZNF407 ZNF420 ZNF446 ZNF469 ZNF497 ZNF519 ZNF536 ZNF560 ZNF567 ZNF621 ZNF665 ZNF671 ZNF676 ZNF684 ZNF687 ZNF700 ZNF707 ZNF710 ZNF716 ZNF750 ZNF780A ZNF780B ZNF875 ZNG1B ZP1 ZRANB3 ZSWIM4 ZXDA
